Source: Rummagene, which extracts columns of genes from supplementary tables. Genes are given as human symbols even where the study used another organism, and not in the table's order.

Genes (10): FGF2, GAPDH, GPX1, LEF1, PTCH1, SFRP2, SHH, SOD1, SPOP, STAT1
Column: mmc1.docx-2-Gene_name

Paper: PMC13520907
